Paper: PMC13288470
Gene lists read by software from the paper's tables and supplementary files (Rummagene). Names were converted to human gene symbols, whatever the organism studied; row order is not kept.

Column: jvi.00160-26-s0003.xlsx-20250814-KV01-ph-noOutlier-resu-Protein_Name; jvi.00160-26-s0003.xlsx-20250814-KV01-ph-noOutlier-resu-Protein_Name
Genes (1905): MCM4, MYH13, GTF2I, HM13, UTP3, TLK1, BMP2K, RCOR1, SMG6, ESCO2, ADAM9, WDR4, OSBP2, STAU2, CHTOP, HNRNPK, MCM2, TONSL, RBM39, ORC2, MTMR2, TREX1, MGME1, CDCA3, MCM3AP, FBXW9, CPNE1, GLYR1, GPAT3, HAUS7, LRIF1, WWP2, PKN2, APC, MAX, SHB, MEX3C, NOP9, MTM1, CHD3, DCAF8, DUS3L, MON1B, FNBP4, QSER1, LATS1, NFXL1, CBFA2T3, CIRBP, PARG, TAGAP, FOXN3, UBP1, SLF2, KIF5B, CENPN, P2RY8, SPECC1L, SPAG5, ZEB1, PRPF3, DAPK3, SPECC1, SIK2, PPM1H, CENPI, AHCTF1, ALG3, LARP4, PTPRC, MAP9, MON1A, THOC6, CCAR1, KDM5A, GRAP2, DPM1, SYNRG, RLIM, PHF11, LMNB1, SYTL1, SNX3, POLR2A, RPP38, SGK3, DOCK7, EDC3, GMDS, SNW1, KIF14, UBE2M, BATF3, WDR26, SIK3, MCM6, FARP2, RIPK3, PYCR2, ACD, RSF1, DFFA, PHC1, TET2, FOXM1, PEAK1, RRP8, FBXO41, TXLNG, JMY, BRCA2, CKAP2, CTCF, TRMT44, ARID2, SELENOS, FERMT3, MED1, COG7, SDE2, NCOA5, TPD52, NFKB1, SLMAP, WDR47, CD2AP, CREB1, CDK2, MZT2B, MFAP1, SF3B2, SPAG1, EPC1, MLLT6, HDAC2, MDM4, KIF1B, IWS1, KNOP1, STT3B, BCR, LASP1, SET, LIMA1, TUT7, CLPX, BZW2, PSMD2, DDX23, ENAH, RIOK1, NOP56, GSK3B, GAS2, NRBP1, MFF, BMS1, MARF1, CBX3, NCOR1, SGTB, LYAR, KIF7, DMXL2, IREB2, FLI1, RBMX, CENPV, CCSAP, DDA1, SCAF4, MORC2, NELFE, CCDC88C, CLU, CHD7, ATP7A, PSME2, SNX16, CHD2, TNIP1, DSN1, SKI, KLF16, OXR1, PI4KA, MORC3, WDFY3, SCML2, AREL1, TRIT1, TRMT6, TIAM1, UPF1, IKZF1, TLK2, IP6K1, SGTA, AKTIP, CEP68, PDCL3, SMG7, VASH2, CDC26, APOBR, PHPT1, DNMT1, CSNK2B, FANCI, NIPBL, FCF1, SRSF3, RRP1B, ZC3H8, NFYA, CEP57, GKAP1, PA2G4, MTMR6, DIDO1, GTPBP4, CENPH, LDB1, NEK9, LAS1L, ZMYM4, SENP6, EME1, CLMN, NADK, BPTF, CENPQ, SNX20, BRD3, U2SURP, PNO1, RNFT2, ATRIP, RFX7, RRP1, ENSA, EVI2B, TRIM28, NOP58, RBMX2, HNRNPU, WIPF1, AP2M1, OTUD3, JADE2, CCNT2, FCHO2, TAOK1, TANC1, BZW1, CAMLG, PACS1, OTUB1, EIF3C, RBM23, RNF31, PYGO2, MEF2A, TENT2, PAN3, NDRG1, HSF1, AP1AR, FOXP1, RUNX3, ZAP70, WDR43, REXO1, DOCK9, AHDC1, KIF15, TBCEL, FAF1, STK35, FLII, PJA1, POGZ, SMC5, ANXA1, POLR2L, N4BP2, WAPL, WDR33, VAPA, BOLA1, PARP12, RBM22, BCL9L, UBAP1, OPTN, ENDOV, PRAG1, NUMB, IGBP1, SHPRH, RBM15, TAF12, STX10, ELF2, NAV3, TMX1, ABL2, CDK16, TOM1, KCTD5, PBK, KLF13, SIPA1, PCNP, HAUS6, ERF, MRGBP, AIFM1, NMD3, AP2B1, PHRF1, SAMD1, PACS2, NGRN, IRS1, XAF1, U2AF2, WDCP, BEND3, AGO3, HIC2, CHD4, PML, HMCES, NEK7, ORC1, NOS1AP, GNAS, SGPP1, PDE3B, PHF2, EMSY, SYMPK, TPR, SLTM, DDX46, STK3, EWSR1, E2F4, IKBKB, SLU7, IKZF2, LIN9, CEPT1, MED13, PBRM1, XPR1, NOB1, CDK12, POLR3C, CBX4, STX12, SRRM2, FOXJ2, COG3, HMGA1, DTL, MDM2, ITPR1, NUP98, PARP1, MRM3, TRMT1, ATAD2, GPSM3, SRSF8, API5, REEP3, SRRT, DDX24, RCC1, CENPO, RBM8A, CSPP1, NUFIP2, HNRNPM, PHGDH, BNIP2, XRCC1, OSER1, ILRUN, SPTLC2, IGLL1, TAF9B, STK11, SV2A, COIL, MAP2, MAFG, TCF12, MARK4, TTC4, PDCD11, KDM2B, TOP2A, DDX55, PIGB, SLC12A7, SYDE2, CLCN7, ADD1, NOL4L, DOK1, SON, DDX10, LBR, FKBP4, PGM3, NEDD1, GFI1, TACC3, CHEK1, PPIP5K2, FUS, IFT43, ENTR1, RALY, DHX29, TAF7, DNLZ, RNF6, RC3H2, LARP7, PKP4, SBF1, RBM14, OSTM1, ILDR2, NOM1, GLIPR2, GTSE1, EIF3E, BUB1, SPHK2, GLI4, UTP20, EEPD1, ATRX, NRDC, SMG1, NR3C1, VDAC1, KLC1, RBP2, THOC1, SCNM1, DMWD, SIN3A, CCNT1, DYNC2I1, RMDN3, LRFN4, SUZ12, KMT2B, SYAP1, DR1, XRCC6, NFIL3, USB1, NUP88, MMGT1, SETD5, SRSF7, TAF3, PHF3, TCF20, RAB44, ACLY, BARD1, SCRIB, EIF3F, CDT1, ZMYM3, GPAM, FXR2, DHX16, PALD1, KIFC1, TADA3, MASTL, THAP4, RBM5, TLE3, CRKL, DDX47, RFTN1, LSM12, DDX21, ARAP1, RBBP6, SNX17, SUPT5H, ELK3, SND1, STAU1, EZH2, ICE1, IGF2R, OXSR1, DCUN1D3, PCF11, HYLS1, GON4L, MPRIP, FZR1, ZMYM2, TSC2, SZRD1, LCP2, WDR70, CRTC3, TGIF2, FBRS, ELF4, OSBP, RCC2, PHIP, KMT2C, JADE3, SNRPD2, DHX30, BUD13, PALM2AKAP2, KDM3A, MYEF2, RBM7, NUDC, TOX4, NOL6, POLR1F, AGO2, TRAT1, SRSF4, RIC1, SUDS3, PEX1, RPAP3, BRD7, WDR37, MYPOP, UFL1, HLTF, TTC7A, CNOT2, ETV6, BSN, VRK3, RBM3, GSDMD, VAPB, STRN, CAPG, KIF23, AFAP1, LARP1, SETX, BMI1, BIN1, ASXL2, PPP1CB, MYO1G, ATAD1, DGKQ, FRYL, NUP50, MZT2A, TSSC4, ZNRF2, BAD, AKAP8, RNF8, CBL, KRIT1, CIZ1, DDX3X, CDK9, RYBP, BICD2, THOC2, HEY1, INTS10, TAB2, TTC1, RLF, KNL1, HAUS8, PAFAH1B1, BTF3, TESK2, NELFA, C9orf78, CDK17, SRCAP, CHERP, TENT4B, PTMA, HDAC5, CSTF2, EXOC2, PURB, BTAF1, RCOR3, STAT3, USO1, PPP1CA, CNR2, PCNT, REEP4, GRIN1, POLR3E, CDR2, HTT, LAIR1, CTU1, AGAP2, BAZ1A, LARP6, MCMBP, MARK3, RAI1, MED7, ESCO1, MTMR3, MT1X, SPIN1, FOXO1, SERF2, HRH1, RGS19, CD7, CSTF3, DGKZ, IRAG2, TCEA1, DDX51, MBD1, SVIL, TXNRD3, RAPH1, PPRC1, EXOC1, TTYH3, TAF2, UBA1, MIIP, NSMCE3, RUFY1, MUS81, UCK1, MAF1, TINF2, TUT4, BACH1, EMD, SMC1A, ZC3H4, RBM17, F11R, MTSS2, RGS3, CDCA7, NDE1, UBR4, REXO4, NOP2, POLR1G, MTA3, NAA15, DHX34, PPM1D, RERE, CCM2, LCK, HOOK3, CWF19L1, MCM7, MTBP, MLX, XPO4, MOV10, RAB14, WNK1, MECP2, WDR74, EMB, LSM11, BRMS1, HMGB1, CCNE2, SUN2, CLINT1, NOSIP, NCOA1, UCKL1, AMPD2, MAPT, KTN1, ILK, OTUD4, CDK18, YAF2, CCNL1, CCP110, KDM5C, DTD1, TTK, NCKAP1, ERBIN, TAF6, SYVN1, MIER3, KLC4, YAP1, VGLL4, MAST4, SPEG, TERF2, AP3B2, PELP1, AKT2, PVRIG, KAT6B, RIMS3, MED19, ESS2, LEF1, TAOK3, RAD54L2, ABR, AFF3, EPC2, HADHA, EIF3A, POGK, HNRNPF, LIME1, SCAP, RFC1, NOL7, RIF1, CD47, DCP1A, MCPH1, STIL, NCBP1, YLPM1, HABP4, BBS10, WDHD1, CPAP, CDC6, AMFR, WAC, TACC1, NBAS, MAK16, DYRK2, AHSG, MLXIP, FCHO1, FKBP8, COG4, WDR62, SAE1, ROCK2, CMTR1, VPS50, DKC1, FYB1, UTP18, VAV1, SUFU, BUB3, SENP3, NKRF, KLF12, RORC, HJURP, SF3A3, MBD2, MLLT10, TRIR, XRN2, SRRM1, MPZL1, MAP4, HAT1, GID8, EGR4, CWC15, ARFGEF2, TLE5, ACBD5, MYNN, BRCA1, WDR59, KDM1B, EDF1, KRI1, NCBP3, LPXN, CERT1, NF1, MBP, DHX36, TMX2, TOMM20, PCGF1, TRIM5, KANK2, STIM2, NSD1, DVL3, PCM1, EAF2, XPC, VIPAS39, CEP41, LEMD2, GPKOW, SPCS2, MCM9, HMMR, WDR46, XRCC2, HNRNPL, EXO1, CNP, SSH2, PARP8, HNRNPR, PPIP5K1, CSDE1, CPSF2, FGD6, ZC3H3, TAF1C, NOL8, PER2, EXOC7, RBX1, CRTC2, CLSPN, CCNB2, NFRKB, UBE4B, SENP1, VDAC2, SNX29, MLH1, SIAH2, CBX8, CUTC, HCFC1, BCL9, FEN1, NBN, MRE11, FRMD8, DDHD1, BRAF, SLIRP, NCOA2, PPP6R1, TMUB1, MSH6, ATAD5, TTF2, ID3, MINK1, SMCR8, RUNX1, VPS8, RB1, FYTTD1, KRR1, ABCC4, NAF1, ERCC5, ATN1, ANAPC10, PAK2, NMT1, DMAP1, SASH3, ROCK1, RBMS1, MRTFA, TFAP4, KHNYN, DMXL1, CENPT, CXXC1, PCBP2, RBL2, ESYT1, TJP2, GRWD1, SKA3, STIP1, CASP7, EEF1D, EI24, LIN54, LRCH4, SMO, RAB37, FHOD1, CEP85, SAFB2, ARAF, RUSC2, MAP1S, GPD2, RIPK1, UHRF2, ZNF2, VDAC3, PLCG1, GSE1, CCDC9, RPRD2, PPAN, CEP95, TRA2A, MYB, NUP93, CSRP1, OARD1, NVL, NIN, PAXX, MEAF6, SNX2, CHD8, PABPN1, TOE1, RRAGC, MTOR, MKRN2, RTN4, AAAS, PSD4, TNIK, ULK1, ASCC2, ACAP2, ITPKA, FUBP1, STRN3, CASP2, PRKAG2, NAGK, PRKRA, EIF3D, AGFG1, NAA10, ALDOA, CENPF, BRD4, NAA30, APEH, EP400, UBR1, SMC3, TDRD3, PGAM1, PAK4, MDN1, AEBP2, NFX1, ICAM2, BRD1, BAG2, SMG8, NUCKS1, UBN2, PDS5A, ZNF24, BIN2, EIF2A, CWC25, CLN6, NKD2, NUMA1, SKA2, TPMT, NPAT, TAF1, NAA38, MATR3, ZFYVE19, SLC1A4, CTSV, STK26, CREB5, FMNL1, TSC1, LCOR, ATG2B, TOP3A, TRRAP, SURF6, CEBPG, RPL14, NGDN, RPP30, TP53BP2, PBX2, TXLNA, FNBP1, CHD1, PLEC, FANCE, MED9, EHMT2, CAP1, RAN, CEP55, AP3D1, LAT, ITPKB, KAT7, LIMD2, AKAP1, IRS2, RAB1B, DDX42, LIMD1, CBLB, NAB1, CDK1, PHF12, MTDH, SNRK, ZBTB48, MAGI3, CD226, RRP36, TERF1, MYH10, MSL1, DERPC, CTR9, RTF1, INPP5D, RAB8B, MYC, HDAC7, TFPT, RBL1, MRTFB, RBM27, WBP11, SKP2, BLM, ACAP1, PSMD1, EYA3, MAP1A, NRBF2, HYPK, EIF3B, JMJD6, PHF8, NCK1, CLCC1, COPA, NASP, GSX1, MELK, CD34, TMCC1, SENP7, BAG6, AKT1, PYM1, SRPK2, HELLS, FNIP1, MED27, ZFP91, LIN37, BRWD3, PHF14, ITGAM, WBP4, NDC80, RNF38, RBM4, KDM2A, KAT6A, MEA1, RBM6, LEO1, ZYX, EVL, DNPH1, DCTN1, RGS10, BAG4, TWF2, FLNA, MBD4, DEK, PDCD4, CLK3, CPNE3, ASCC3, UBTF, ATF3, ADAT1, JUNB, ASPM, DCP1B, CCDC6, DCUN1D5, RRAGB, GYS1, EAF1, RBM42, PEA15, NCDN, RMI1, ELMO1, COX19, DDB2, MGRN1, MCM3, DDX50, SRSF2, CEP72, DOP1A, KMT5A, CPSF6, RAB8A, TAF15, UFD1, LRWD1, EEF1G, SARNP, NFKB2, STAG2, KDM1A, AGPS, CRTC1, UCK2, CD5, PTBP1, MDC1, MYG1, MIB2, TAPT1, UTY, MYH9, RTN3, HCLS1, SRC, ABL1, MFSD6, ARHGAP45, RNF10, CBLL1, UBXN1, BRWD1, ETS1, ARFGEF1, ICE2, IQCE, ARAP2, LRCH3, TAOK2, SENP2, DAXX, ATP6V1D, USPL1, SOBP, CCAR2, SSH1, LRCH1, PUS3, DCAF1, ZHX3, CDCA2, SATB1, SBNO1, PRPF31, YRDC, LRBA, CPSF4, PPP1R13L, E2F7, STIM1, TRIP12, ELOA, BCL7B, AGL, GIT1, PUM2, BRPF1, RIOK3, DDX18, PPP1R12A, EIF3H, MTA2, NSD3, SSU72, JPH1, BAZ1B, AIP, SHC1, TOP1, BAG3, UBL5, RBM10, SPAG9, ANO6, BCL7C, SLK, UBA3, CBARP, ASAP1, RREB1, PSMD8, POP1, ABI2, SF3B3, TRPT1, N4BP1, NEK1, KDM6B, PHC3, TRAF7, BOP1, IRX5, STK38, MGMT, SSRP1, PVR, SF3B1, CUL4B, EHBP1, RNH1, PRC1, DCK, CDC23, DIP2B, ZGPAT, TOP2B, STYX, LRP12, RFX5, MCM8, GNL1, MEPCE, CBX5, COG5, SETD2, SRSF6, RASA2, RELL1, CARF, MED14, RBM25, GPSM2, ATF7, SPNS1, MEF2D, BRD2, RIC8A, PCIF1, DDX3Y, PUM1, RPTOR, WBP1L, ADARB1, THOC5, CCT6A, SUMO2, ARPC5, VPS4B, GPN1, RFFL, CHD9, ZFR, RGS14, COPRS, SP1, GRSF1, CHMP7, ANLN, MLLT3, ABCF1, CDC5L, RNPS1, RNF20, ADRM1, PIN1, NCK2, USF2, NCOA6, SNURF, PLK1, TPD52L2, AGAP3, PSMG1, OBI1, CDV3, BANP, C2CD3, DTX3L, CNNM3, LIMK2, DDX54, TROAP, GAB3, HMGN1, RESF1, NCOA3, SRSF9, SFPQ, SNTB2, STK4, RING1, RBBP7, UBQLN2, MTMR4, PHF20, STAT4, SKP1, SF3A1, AATF, AFF1, NOL12, LDHB, MNX1, TFEB, HERC1, SPEN, TBCB, TET3, POC5, FBXW8, CDK7, TOMM34, RAB12, RFX1, SRPK1, NCOR2, RPAP1, SP110, RPGR, HUWE1, ELL2, CIC, FOSL2, NUP35, WIPI2, PRCC, TASOR, EP300, UNG, KCMF1, RNF34, STK39, CHAF1A, SSX2IP, PPP6R3, GPA33, SCFD1, SUGP1, UTP11, EPS15, FTO, MPHOSPH9, AFF4, FOXK1, IL16, BACC1, SIT1, HSPA9, HMX3, PDCD5, NMT2, PTH2, SSPN, RAD9A, PHF13, MPP2, DNPEP, ORC6, EAPP, SP100, RNPC3, ATXN2, STX17, SKIC2, CTDP1, APTX, STX4, JUN, TTF1, SOX1, HSH2D, CDK13, ITSN2, SART3, KIF2A, POLDIP3, LIMK1, UNK, FKBP5, PIAS1, HDAC4, TRPM7, NKTR, TAF9, WIZ, SYNC, PEBP1, CEP78, PSRC1, SRP72, MTCL2, NOP14, MAST3, TICRR, JCAD, PPIG, PHF6, POLR1E, UBR5, CLIP4, CNOT3, MIEF1, SEC62, TRAK1, TRA2B, AIMP1, NR2C2, PTPN2, COPB2, PPP4R2, SPAG7, KAT5, GMPR2, H1-10, DUT, IRF2, RNF4, GNL3L, ISCA2, TXNL1, CXCR4, TRIM24, PANK2, BUB1B, EIF3I, CDC42BPA, SYN1, SRPRB, NUF2, TNIP2, CDS2, FOXK2, TTC33, MBD3, USF1, RCOR2, SMNDC1, FOXO4, HBS1L, LMO7, STUB1, NME2, GPR84, ADAR, CCNL2, MUTYH, SUPT6H, MYO9A, PEX19, RRAS2, CETN2, DHCR7, ADA, PLCL2, EHMT1, UIMC1, CEBPZ, FDX1, SPICE1, SLBP, KIF22, NKAP, CPSF7, PGM2, SCYL2, CDC25B, PSIP1, PHC2, DOCK2, KLC2, BRAT1, NEO1, MED15, PTK2B, PDZD8, STAG1, APBB2, SPAST, UVRAG, PARN, NEK4, BRD9, MCTP2, UBN1, LEMD3, PTBP3, RBBP8, ISCU, CUX1, SRSF5, CUL4A, HELZ, KIFAP3, GMIP, WDR13, HACE1, TFAM, PALLD, STMN1, MIER2, PRR5, APBA1, CSN3, PDE7A, CAAP1, TSNAX, CDYL, CNOT1, FNTA, ESF1, DDX59, TPX2, IFT54, ARNT, SELENOK, RBM33, NPM1, NOLC1, CBX1, CDAN1, SNX14, DDX5, CCNK, GPBP1, SPNS3, CCDC88A, HDAC1, UMPS, SAAL1, WRAP53, MACF1, RSRC1, NEIL3, PTPRK, BRAP, DCTN2, PAK1, DDX20, POLR2C, RFWD3, ZNF22, SMG5, MIA2, KIF2C, ZFPM1, PPM1F, SMTN, DCAF5, UCHL3, POLK, WDR44, FOXO3, SUMO3, KMT2A, DGCR8, TSR3, MTCL1, SMG9, DDX41, BBX, UBE3A, ATF7IP, SATB2, RASA3, DNM1L, ASB1, EPN1, LMTK2, AGGF1, ITPR3, RGS12, MADD, SRSF1, INO80, RAD18, DOT1L, RECQL4, EEF1A1, SLA2, WDR12, NDC1, PWP1, BRD8, UBE2H, MIGA1, PTOV1, CTU2, TRAM2, PNISR, ITCH, TLE4, CHD1L, MAGI1, CHAF1B, PSMF1, NSUN2, HIRA, SNRPD3, KIF4A, ECT2, NUSAP1, WDR77, SMC4, ELL, EXOC8, PDS5B, SUMO1, GIPC1, C2CD5, WEE1, NSL1, GZF1, DBR1, TGS1, NUDT9, WDR55, LUC7L, TANC2, CALU, COG1, MLLT1, MRTO4, PARD3, PKD2, CCNB1, VAT1, IKBKG, MAML1, PJA2, FOXJ3, OGFR, NOC3L, PRDM2, RBM4B, HDGF, NCBP2, EDC4, KDM4A, DDX17, CNOT4, AKAP5, HNRNPC, GSK3A, SP4, SPTBN1, ITFG2, TRAF3IP3, ATF2, BEND5, FXR1, UBE2O, MAST2, VPS51, LUZP1, NFAT5, SAXO6, GBF1, FLCN, PRR12, MKRN3, BAP1, INTS12, BAHD1, MTMR1, TJAP1, HGH1, SREK1, SLF1, SIX6, CROCC, GAS7, TAB3, CENPC, NCOA7, FYN, ADNP, LPIN1, CLK4, ABI1, DCP2, RBM26, BICD1, AAK1, PPP6R2, RRN3, RECQL5, SUCO, DLG5, CLK1, PPM1G, PLCL1, AXIN1, PI4KB, RSRC2, CASC3, CPSF1, ZZEF1, DBNL, ZMAT2, PRRT3, SYNE1, CELF1, PTK7, ASB3, RIOK2, BDP1, KMT2D, RAF1, CLN3, PEX5L, AKNA, ALS2, CENPB, EFHD2, E2F8, DENR, GCFC2, KIN, PIGK, SYNJ1, NDRG3, DDI2, SCAF8, ARRB1, FAS, DDX1, GGT7, WIPF2, ELAVL1, ABI3, UHRF1, ZXDC, OTUD5, XRN1, ZC3HC1, PARP2, PHF10, LMNB2, DHX8, DTX1, CLIP1, COPE, ZZZ3, PATL1, TLN1, TLE1, CWC22, H2AX, PKN1, MON2, KHSRP, MSL2, ELF1, RBM34, MAVS, STK10, NSD2, TEX2, STX7, JADE1, MIER1, POP4, MYSM1, FNIP2, PLIN3, STRAP, CCR5, WDR7, WDR20, ACACA, UBAP2, AVEN, INF2, ING5, EEF2, SGO2, SENP5, MAZ, BCOR, DSG2, PCBP1, BACH2, CDCA5, REPS1, BCAS3, ESYT2, KIF1C, MLF2, CCNY, RBM12, HEBP2, NDRG2, GPHN, NUDT5, SOX4, NISCH, PPID, NPHP4, FRG1, TRAM1, GFPT1, STX18, CDC20, ASXL1, IBTK, TTI1, NSRP1, SCYL3, KIF24, APBA2, BCL10, MAPKAP1, RBP1, WDR48, RC3H1, TRIM3, NT5C3A, NOC2L, HDAC6, RRBP1, MED24, TMCO1, BRIP1, TAL1, TMF1, MTA1, GIT2, SLX4, ATG9A, NPDC1, FOXP4, BORA, ILF3, PDE12, CENPU, MYO9B, NONO, SNIP1, HNRNPD, IQCC, BAZ2A, SRF, RSBN1, KCNK5, TELO2, BET1L, PNKP, CENPA, SURF2, ISL2, TRMT1L, SNRPA, RAB6A, PALB2, CMTR2, FGD3, EGLN1, SAFB, WAS, MED26, NEMF, MTFR1
